Paper: PMC9109810
Gene lists read by software from the paper's tables and supplementary files (Rummagene). Names were converted to human gene symbols, whatever the organism studied; row order is not kept.

Column: ijgm-15-4849.nxml--Gene
Caption: Detailed information regarding our analyses on the E2Fs in this study is shown in **Table 1**  Datasets of the E2F Family Members in Patients with CRC (ONCOMINE Database)E2F1E2F2E2F3E2F4E2F5E2F6E2F7E2F8
Genes (8): E2F1, E2F2, E2F3, E2F4, E2F5, E2F6, E2F7, E2F8
